Paper: PMC10849131
Gene lists read by software from the paper's tables and supplementary files (Rummagene). Names were converted to human gene symbols, whatever the organism studied; row order is not kept.

Column: fgene-14-1292009.nxml-TABLE_2-Chr
Genes (6): CA2, CA4, CA5A, CA6, CA7, CA8

Column: Table2.XLSX-TableS2-chrom
Genes (9): CA1, CA2, CA3, CA4, CA5A, CA6, CA7, CA8, CA9
